Paper: PMC8390680
Source: Rummagene, which extracts columns of genes from supplementary tables. Genes are given as human symbols even where the study used another organism, and not in the table's order.

Column: 41467_2021_25432_MOESM8_ESM.xlsx-sData5-Unnamed_3
Caption: We focused on the **5**  Supplementary Data 5
Genes (52): CD7, DENND2B, FCRL3, MEFV, CTLA4, GZMB, FCRL1, GZMA, P2RX5, CXCL9, CRTAM, SP140, TMEM98, PTPN22, VNN2, TAGAP, ADAMDEC1, CXCL13, WAS, PDCD1, FCMR, GPR18, PYHIN1, GBP2, OXTR, CYTIP, TMEM176B, TNFRSF9, GBP5, CD38, LY9, PTPRC, TCAF2, PLA2G2D, CYTH1, TEDC2, CHI3L1, LYZ, CD8B, CLEC4E, TRIM69, TLR8, KIF21B, TNIP3, CXCL11, CXCR6, AQP3, PLAAT4, DTHD1, TIGIT, NCF1, CD8A

Column: 41467_2021_25432_MOESM5_ESM.xlsx-sData2-SUPPLEMENTARY_DATA_2_-_BASELINE_TUMOR_MUTATION_ENRICHMENT
Caption: sensitivity (HS/CB; n = 19) compared to patients with low sensitivity (LS; n = **2**)  Supplementary Data 2
Genes (35): SPHKAP, MED12L, PRRC2C, COL3A1, FLG2, IGSF9B, GRM3, USP29, LAMA2, WDFY4, RBL2, SI, BRCA2, TET3, USF3, RAI1, SELP, SRCIN1, MBD5, ANKRD11, ARHGEF4, FREM2, COL14A1, APOB, PTPRB, MXRA5, DNAH3, QSOX1, CNTNAP2, MED1, UNC79, PREX2, BIRC6, FHAD1, LAMA3
